Paper: PMC11747266
Source: Rummagene, which extracts columns of genes from supplementary tables. Genes are given as human symbols even where the study used another organism, and not in the table's order.

Column: 42003_2025_7523_MOESM1_ESM.pdf-1-Unnamed_0
Genes (5): ACTB, DDX1, RTCB, RTRAF, TSLIG3B
